Paper: PMC6298399
Gene lists read by software from the paper's tables and supplementary files (Rummagene). Names were converted to human gene symbols, whatever the organism studied; row order is not kept.

Column: oncotarget-09-36780.nxml--Genes
Caption: the past few years, several groups have performed NGS analysis on a total of **1**  Somatic mutations of Wnt pathway components in human OSCDK4MYCGNASAPCCTNND1CCNE1NF1DLG2BAP1
Genes (9): NF1, APC, GNAS, DLG2, CTNND1, BAP1, CCNE1, MYC, CDK4
